Paper: PMC6685516
Gene lists read by software from the paper's tables and supplementary files (Rummagene). Names were converted to human gene symbols, whatever the organism studied; row order is not kept.

Column: koni-08-09-1638210.nxml--Baseline
Caption: CD5 (p = .0002) and Flt3L (p = .03) compared to the healthy controls (**Table 3**)  Protein levels were expressed as Normalized Protein eXpression (NPX) values, an arbitrary unit on log2-scale, and shown here as median values for each studied groupuPAMCP-1TRAILCST5OSMFGF-5CD5Flt3LCCL28DNERCX3CL1TWEAK3 months12 months
Genes (9): CCL2, CCL28, CD5, CST5, CX3CL1, DNER, OSM, TNFSF10, TNFSF12
